Paper: PMC10239948
Source: Rummagene, which extracts columns of genes from supplementary tables. Genes are given as human symbols even where the study used another organism, and not in the table's order.

Column: Table1.xlsx-Table_S1-Target
Caption: Click here for additional data file
Genes (5): CDX2, MLH1, MSH2, MSH6, PMS2
